Paper: PMC12883520
Gene lists read by software from the paper's tables and supplementary files (Rummagene). Names were converted to human gene symbols, whatever the organism studied; row order is not kept.

Column: 10753_2026_2452_MOESM1_ESM.docx-0-SGK1
Genes (16): ACTB, ACTG1, ACTN1, ACTN4, AKT1, AKT2, ARPIN, ATG7, AZU1, C3, C3AR1, C5AR1, CAMP, CARD11, CASP1, CAT

Column: 10753_2026_2452_MOESM1_ESM.docx-0-CCDC25
Genes (16): CCL2, CCL3, CCL4, CCL5, CD177, CD274, CD44, CEBPB, CFTR, CLEC4E, CLEC6A, CLEC7A, CSF3, CTSC, CTSG, CXCL1

Column: 10753_2026_2452_MOESM1_ESM.docx-0-CXCL2
Genes (16): CXCR4, CYBB, DEFA3, DNAJB1, DNASE1, ELANE, ENO1, ENTPD4, F2RL2, F3, FCAR, FCGR2B, FGL2, GPBAR1, GSDMD, H2AX

Column: 10753_2026_2452_MOESM1_ESM.docx-0-HIF1A
Genes (16): CXCL8, HMGB1, HRG, IL12A, IL17A, IL1B, IL33, IL33R, IL36RN, IL5, IL6, ILK, IRAK4, IRF1, ITGAM, ITGB1

Column: 10753_2026_2452_MOESM1_ESM.docx-0-ITGB2
Genes (15): KCNN3, KLF2, KRT10, LCP1, LDLR, LPAR3, LTF, LYZ, MAPK1, MAPK14, MAPK3, MAPK7, MCOLN3, MFN1, MFN2

Column: 10753_2026_2452_MOESM1_ESM.docx-0-MIR21
Genes (15): MMP9, MNDA, MPO, MTOR, MYD88, MYH9, NFE2L2, NFIL3, NFKBIA, NLRP3, NOX4, OPA1, ORAI1, P2RX1, PADI4

Column: 10753_2026_2452_MOESM1_ESM.docx-0-PARVB
Genes (16): PF4, PIK3CA, PKM, PROCR, PRTN3, PTAFR, RIPK1, RIPK3, S100A12, S100A8, S100A9, S1PR2, SELP, SELPLG, SGK1, SIGLEC14

Column: 10753_2026_2452_MOESM1_ESM.docx-0-SOCS3
Genes (16): SPP1, SRC, STAT3, SUCNR1, SYK, TICAM1, TIMP1, TKT, TLR2, TLR4, TLR7, TLR8, TLR9, TNF, TNFAIP3, WASL
